Paper: PMC4928895 (part 2 of 3)
Source: Rummagene, which extracts columns of genes from supplementary tables. Genes are given as human symbols even where the study used another organism, and not in the table's order.

Column: ff6adb836d44e655343de1c73869e007_Tabe_S6_ER-PR_ChIP_PRandPR-_ERPR-Complexes_AllAnnotated.xlsx-ER_E2-only-SYMBOL
Caption: http://advances.sciencemag.org/cgi/content/full/2/6/e1501924/DC1
Genes (2291): TMEM130 ASB7 INS KLHL14 GAPDH TMEM11 PHF20 AKNA TJP3 SSPN FZD1 SHANK2 IMPDH1 CSF1 FAH CDYL2 RILPL2 NELFCD SMOC1 MATCAP2 FSIP2 FDFT1 NMNAT1 RMI2 KIF26B OR1F1 SEC61A1 UNC119 PLCL2 HOGA1 FAM184B PTPRE OSBPL9 CA6 CYB5D2 PRMT8 PKNOX1 FNDC3B DGKZ RTKN CD22 GALNT7 CYYR1 PCDH1 WASF3 CTAGE1 LINGO1 NAIF1 MMP25 MAPKAPK2 CNOT6 CENPU ATP7B SLC16A12 NPC1 ELAPOR1 AGAP1 SNX16 DCDC1 UBE2I TRIL CCDC88C CCDC90B FUT6 LIPH FLVCR2 ABHD2 NFE2L2 NKX6-2 GPC1 TVP23C-CDRT4 TUBA3C DNAJB6 FZD2 MPPED2 ST18 C1orf21 ELF5 CHD3 FHAD1 CD9 C3orf52 ENSA ADGRG5 TRPM2 MS4A15 CHD5 NXPE2 POLDIP2 SHB TLK2 NRG2 HMOX1 MAGI1 MANBAL CIB4 USP47 ERICH3 NTN1 SOX9 SHISA2 C3 PALM SVIL PSD2 DBN1 UTP3 CASTOR1 ABHD12 PKDCC SLC36A3 CYTH4 LRATD2 SLC47A1 OAT RAB3GAP2 SUCLA2 CCDC7 MRTFB LAMC2 PAX1 NAV2 IGHMBP2 KLHDC4 NCEH1 FAT1 MAD1L1 GOLM1 CIPC RHBDF2 EEF2KMT MYC FLNB ZNF107 MPRIP EYA2 XRCC2 DLGAP2 PLEK2 SLFNL1 PTPRN2 IQGAP2 FLOT1 CPA4 SDK2 LRRC8E ETS2 SLC40A1 ITGA6 ZNF155 FOXO4 CHSY1 GLI3 GCLM ANAPC16 SYNDIG1 HOXB2 TPBG RFNG SYT7 MN1 SFMBT1 C12orf76 SNAPC2 ADCY4 ST3GAL1 C1QTNF6 HEG1 ALKBH7 MIGA2 CEP63 PIK3R1 PTH1R LETM1 PRSS36 BUB1B PPP2R2C CDK18 PDP1 PTRH2 SPAG9 ZNF595 TMEM266 SEMA3C ERGIC1 SULT2B1 ZNF827 CEBPE MED24 PTPRJ TPD52 NMT2 GJA4 TMIE TOM1 ICMT KIAA0232 ANKRD40CL KCNN3 SMPD3 ATXN7L1 CLPSL2 EPB41L1 PCK1 ATG101 PSMD1 MYT1L SERHL2 C10orf90 ATP6V1C1 GUCD1 A4GALT BAIAP2L1 QTGAL MTOR ZBTB38 GRHL2 CAVIN1 SPNS2 SPA17 MADD ANKRD6 LMX1A NUP210 CHERP ITIH2 FAM156A TRIM71 C11orf91 SMIM30 SEZ6 SPATA13 ETV5 SIK3 HEXB CCDC74B KBTBD11 CLINT1 CEP295 OR4F16 CDKL4 GAS6 CRTC1 ARHGEF28 CAPZB TNS1 CAPN9 DLG1 CDH23 HTT EPS15 DPP9 FAM193A MED15 PDXDC1 TP63 PFDN6 ADCK1 RFESD MED18 STC2 CYRIB RCSD1 EXT1 GPR78 ABAT TRIB1 FRMD4A USP12 TTLL12 HS6ST1 CTIF CD99L2 GMPPA H4C11 ETS1 GLRX5 FOXN3 PLXNA2 SLC14A2 CD83 AR VAV2 LHX2 CXCL12 INPP5A AGR2 RGPD3 H3-4 STXBP6 SLC8B1 HAAO NEU3 BHLHA9 QSOX1 COL9A2 TRMU SLC6A11 SGTA GREB1 RYBP BATF PPIL4 TMEM247 CNNM1 IGLL1 COL16A1 KLHL24 ABTB2 TMEM17 CHRDL2 ATG4D HUNK SEC14L5 DOP1B PLXDC1 OCLN CPAMD8 RASGRF1 COL23A1 FCN1 UTS2R TNFSF15 CACNA1D LSM14A CD180 KLF11 DLX2 EXTL1 FOXL2NB LDLRAP1 AP3S1 CD47 MRAS GRID1 JAG1 ANKRD46 SYBU CYB561 TBC1D16 SLC37A3 PTGES TEX14 NPAS2 TEX19 VAPA GLUL LGI1 SGMS1 KRT72 SLC52A3 TNIK ALPP EIF4EBP1 ABCA13 LRRC4B BAIAP3 POU2F3 INSR ACOT1 SMYD2 BASP1 TOB1 VPS13D S100A7 VCL ZSWIM6 TOP2B PNKD NOS2 THRAP3 ICE1 ABCC11 PPP2R5E NCOR2 TGFBR3 MB21D2 TTC21A RNF222 THSD7A TUBA8 RHCG TP53TG3 GALNT10 SPEF2 ATP13A3 NT5DC3 BUD13 LGALS2 BAGE H2AZ2 NCALD FCGR2C PTDSS1 FTO NOX5 EHF TMEM18 CACNA2D4 PRKCQ UMPS NFATC1 TESC CREB3L2 WWC3 BFSP2 LMBR1 CYBC1 SLC31A2 TBCA ISYNA1 SOX3 SUSD1 TLR5 MTUS2 TRH CCN1 ZNG1B TUBGCP3 SIN3B ANXA10 DENND11 CXXC5 MRPL14 TRIM42 PDCD2 HOXB1 COBL TIMP3 LOXL4 TMEM120B PREP ENPP2 TCF21 ITSN1 ZNF77 GRAMD1C CYP2D7 RGS9 NTRK2 MAGI3 MECOM SPIN4 KCNG4 IP6K3 TOGARAM2 SGCA LYPD1 XCL1 STC1 SCUBE3 IPPK TRAPPC9 PCNX2 DEFB1 DLG5 FOXD2 KIAA1217 ARHGAP23 PKP4 PLA2G4E MEPCE NFX1 RCC1L DLX4 SC5D ANKRD2 SH2B3 SUN2 UBC SCAMP1 SDHB LURAP1L CCSAP OXA1L EIPR1 WDR75 TPCN1 ELOVL3 MRPS33 PTP4A1 DOT1L ADAMTSL4 PEX10 TSC22D2 NLGN4X ATP8B3 EPDR1 KCNJ11 MRPS23 IL17REL NEK2 NBPF4 IGF1 NEIL2 STMND1 KAT6B MSMB DIRAS1 RUSC2 NTNG2 PLAC1 INAVA PALMD GUCA2A ADAM8 GPR160 GSG1L SH3BP4 ARHGEF18 ARPC1B ASB13 C16orf95 DERL3 MYL6 KDM8 ABCC1 WDCP SIDT2 PLXNB2 PKIB HUWE1 CNPY1 LHX6 RIOK3 PCMTD2 DLC1 NICN1 COL4A6 PRKAG2 ITPKB EPB41L4A BTBD9 CCDC185 MAB21L4 TINCR CNTN1 RAB3IP GATA6 DHRS3 NPIPB3 OR1K1 EHD4 MAGEF1 PKHD1 BMPER MLPH IGLL5 FRMD3 MTCL2 SPC25 EPHB3 TMEM267 OSBPL3 UBE3C MOB2 BET1 MRPL23 C6orf118 ACSM2A MAPKAP1 CALCOCO1 KLHL29 MICALL1 EPHA10 ZBTB48 EFCAB14 PSME4 SLC35F6 PTPRS GALNT2 COL5A1 KCNB1 OVOL2 BLK SCGB3A1 CD6 ALS2CL PLK2 CTRB1 CFDP1 PRAG1 CLEC11A GNL2 TRIOBP ZNF460 KRT78 COX4I2 RBCK1 UBE2R2 KCNA7 JARID2 CUEDC1 MAL PDZK1 BMF FMN1 TSPYL5 B4GALT1 SOWAHC SIGMAR1 PRLR EEIG1 AFF3 CD27 ADARB1 NMNAT2 LRRC47 PRPF18 EYA4 ABCD4 ALPL KRT24 ECE1 WIPI1 TMEM209 KLF9 KLF4 GTF3A GAL3ST1 DYNLRB2 EGFLAM SPRY1 CSF3R PTEN TM2D3 SH3GL2 ARID3A SERPINA6 MTMR12 CDH5 OTUD7B AOPEP LRTM1 JAK1 ABR ARID5A SPTSSA WDR35 RGCC PPIL2 CCNF TUBA3E SPACA7 AGAP6 SPATA31A5 CNOT12 SAT1 RAB11FIP4 GNPNAT1 CXCL14 SLC1A3 IRF8 KIAA0040 ATRN CADM1 CACUL1 ARHGEF38 LMF1 CD34 KCNK3 LYPD6 VANGL1 CRYBB2 MTURN KCTD15 PIEZO2 STN1 MYRIP CCDC167 RAI2 PLEKHF1 ACO2 PPTC7 ATP4A ACVR1C TSLIG1 COMP CRABP2 CLXN SLBP TEF GASK1A PLEKHG6 RAPGEF3 PISD ASNS CTSB OSTF1 LSP1 SYPL1 CHAF1B AFAP1 OLFML3 ZSWIM4 MYOF ZNF165 MVB12B TTLL5 BAMBI NAIP SMTNL2 TAS1R3 ZNF226 GRB10 SLITRK4 CELF5 TAF2 MREG AGAP5 KLHL30 DEGS1 SH2D3C MOB1A ARHGEF10 DAAM1 SSR1 HOXC13 UPF1 UQCRFS1 HABP2 OPCML HDAC1 PLEKHA7 DICER1 FITM2 PCSK9 LAPTM4A MACC1 JDP2 SREBF2 AMFR RHOF ALDOA CHCHD5 CABLES1 UBE2E2 HSD17B2 ATP6V1C2 ACAP3 BCL2L1 DAP RNF144B SSX2IP KRT8 GAB2 EDAR MICAL3 DMRTB1 CITED1 IGSF21 STEAP3 H3-5 SHISAL1 OR10H5 SCIN CHSY3 CDR2L HDAC11 HSH2D PEBP1 RPL35A SEMA3G ODF1 PDE6B BACE1 AMN KLF13 REV1 SLC29A3 PIN1 CSRP1 CBX4 NAXD AGAP4 KAZALD1 SPOCD1 CD276 TXNDC11 SRGN AHDC1 ICOS MPEG1 CASZ1 PDE8B BFSP1 SFXN4 FILIP1L ACSS1 TSHZ2 SASH3 CCDC17 COL2A1 ZNF823 RXRA OTOR ITGB5 SPRING1 LDHD RAB8A PPP1R1A CLDN11 SEMA7A PADI1 NECTIN1 MAST4 WNT16 DNAH11 GCNT4 PIP4K2A PIK3R2 ARID1B ITIH5 NLRP6 SMAD3 TXNRD1 C1GALT1 CTSZ OR4F21 ARFGAP2 GATD3 KCNQ1 PXDN WFIKKN2 BCL2 ANXA8L1 RSAD1 LRRC71 ENG PDE4D KRT86 SHROOM1 CCR6 DENND2A PRG4 LMO1 PDIA4 ZBTB5 KLF17 ZBTB4 FBP1 FAM110A ETF1 RGS3 ITPR1 ANKRD55 CYP1B1 ATXN1L ZNF281 FGFR2 IDH2 VOPP1 SPDEF PRDM2 AMT ACTL9 BCL6 NCAM2 PIF1 TBCEL HPCAL1 SDC2 RBM47 CDA UQCRHL ZNHIT6 ESR1 ARSG TENM4 SI PTGS1 SLCO1B3 SLC38A1 FAM178B TTC7A KITLG IRX3 ATP8B1 PTPN1 FAM50B RAC1 CPQ PGS1 DNM1L TMEM174 LAMB1 AKAP1 UBXN2B PGM2L1 FABP6 NNMT TNIP1 MRPS22 MAP2K2 GRTP1 LHPP CACNA1C RAB36 CHRNA3 TBC1D1 EGR3 ARID1A EVL MPHOSPH6 PPP1R15A FOXP1 ARMCX6 BARX2 TPD52L1 MCHR1 ZNF253 ZBTB40 CDRT15 LONRF2 SPIN1 PUM3 TCAF1 UACA AURKAIP1 DACT2 TMEM45B HMGXB4 QDPR TSPAN32 MTUS1 PLAC9 RPS6KA5 CCR3 PGF PHC2 ALDH1L1 IGFBP3 KCNIP2 RAPGEF1 ZMAT4 GPR87 BAIAP2L2 TPM1 CMBL SLC10A3 LRRC74A RETREG3 MEF2D ADGRL3 MID1IP1 FOXA2 SATB1 USP35 JPH3 OR8B12 RGS10 FFAR4 SPATA31C2 CRB2 AQP7 CRYGN PAK2 ZFAND3 MYPOP MED28 SCAP MYO16 MYLK4 SLC6A17 RIPK4 PARP12 XKR7 GHRH BDH1 CST7 PIK3C2B MLYCD CCDC85C SHQ1 CASTOR2 RBX1 SEC14L2 LRP6 PRDX1 LETM2 COPS8 SLC35E1 CAP2 H4C12 UBAP2 STK24 SERBP1 BSND SLC24A1 PADI6 BMP7 ATP6V0D1 JUP GLS FOXK2 EFHD2 BCL3 KCTD1 GCM1 TAF3 CTBP2 MAP3K1 BCAR3 ATP2A2 PCBP2 RABEP1 DPP7 ATP11A DENND1A ATP10B PKP1 PPM1J AGAP9 ACKR3 MSANTD1 CLEC16A SMARCA4 KEAP1 IL12A FGF3 PATJ MTFP1 ACOT2 CABP7 GALNT5 HASPIN AMOTL2 CAVIN3 WDR72 OSCAR KRTAP5-11 AUTS2 ANO2 RRBP1 XYLT1 NOXRED1 LAMB2 TACR1 EDEM3 AMN1 HYDIN PAMR1 WAPL PFKFB3 ABCG2 XYLT2 ZNF703 ZNF536 NOSIP RPS6KC1 ADCY7 GDF15 RARA GNG7 SNX29 PPFIA1 TCF7 SUPT7L PRDX4 PAQR8 RTL10 CDH26 KIF16B IL17RC ST6GAL1 CTPS1 HES1 KCNK6 MRPS31 RAB11FIP1 NFAM1 SHC2 SLC37A1 SIX3 GABARAP CPVL RIN2 NADK MACROH2A2 HOMER2 VGLL4 MTDH DHRS7B BCAT2 ZDHHC7 RAMP3 CEP19 GLA ZC3H4 CARTPT SYNJ2 CLIC3 DNPEP CMIP CPT1A SMU1 ZNF234 BCL7A SMTN SIPA1L3 FEM1A PPFIBP2 LTBP1 FAM124B ITPK1 TTC39A RRAGC SLC7A14 RMND5B BOC TBCD WAS DAB2IP LYPD6B TIPARP ASAP1 DCAF5 CARM1 MEF2A ELF3 ITGA7 TLDC2 KLK12 NUAK1 SLC13A5 INSM1 RPTOR GBA3 RAB11A CLIC6 RMDN2 NENF SSBP2 EDN2 NCBP3 UBE2K ITGB6 PDK4 GAMT MAP3K14 PITRM1 KRT33A METTL4 RAP2C TIAM1 AVPR1A SPRED2 MLLT1 MPC1 FAM13C LRRC56 TDRD9 SMAD6 KDM4C FYTTD1 FAM204A SNAI2 CCR7 WNK2 HK1 BCAS4 KCNC4 DGCR6 PADI2 STARD13 MINAR1 SCMH1 TRPC7 NEURL1B WNT11 ABCC3 NBPF6 MED13L GRM4 BCOR TRAF6 LIMS1 ESYT3 ZMYND8 CCDC198 CEP104 SRGAP3 NKAIN1 AMBP MSX2 OTOS SPATA18 DRD5 TSKU SLC66A1 MYO10 LRRC75B POMGNT2 LRG1 ITGAM PDIA6 ABCC6 LRRN4 MYO18A ZNF469 RUNX2 HDAC4 CILP2 USP31 CARD10 ACTA2 SYT16 RORA EFNA5 CPEB4 PRDM1 POC1B LLGL2 FKBP9 SLC7A6 PRKCH GNAT1 PRKCZ TMEM38B MBOAT1 PGLYRP2 TMEM240 GPAM SERPINF1 KCNMA1 GRIK4 HLCS GNA11 RAB31 ISL1 CYP4F8 RAP1GAP ID4 PROP1 ESM1 TECTB CHRNA9 PREX1 ADAMTS15 NDRG1 TPRA1 SARDH TSHZ3 ZNRF1 DYRK2 ST3GAL2 CYTH2 EHD2 ZNF444 TRMT9B CAMK1G GATA3 ELN RNF113B MYOD1 MARK2 KLHL22 HAPSTR1 HDGF KRT85 EMP2 UNC93A SYNE3 FOXK1 HHLA2 GPRC5C SMIM12 ATP6AP2 TOMM40 ETNK2 MMP19 LCMT1 PHACTR1 CHST15 RAB3A TUBA3D COLEC12 CSNK1G2 CCN2 ATP2A3 ACOX2 SMYD3 NEK10 SRXN1 KSR1 PTPN3 COX7C SDK1 VWA2 SPARC SYNE2 SOCS1 OXT PEMT HEATR4 MIDEAS TFAP2C ZNF345 LY86 LYRM1 CEMIP2 PAN2 SYT6 ABHD11 OCA2 TANC1 ATP8A2 KRR1 RTN4RL1 ZNF185 RPS29 GADD45B ACSM2B STK11 YBX2 CCL28 RPS3 ARHGAP29 PLAAT2 NCF2 NOTUM TPST2 DIO3 FRAT2 GGA1 LPP TMEM250 CTDSPL CCL20 C2CD2 HK2 PANX1 NOMO1 ARHGEF19 TWF2 DAB2 PFDN4 SH3PXD2B WNK1 FAM110B KCNC1 L3MBTL3 MAP7D1 KRT79 ACSF2 DTX1 HTRA1 WNT2B TECPR1 ASCC2 ZNF675 DNASE1L1 RHOBTB1 SFSWAP PLIN5 TBC1D8 TMEM52 GAN PURG HSF2BP IQSEC3 GSDME ACTL7B SCNN1B DUSP26 SPOCK2 DMRT2 SLC19A1 UBE3A PBX1 ENTPD6 CDH9 CA12 PER2 INCENP GRAMD4 THRSP AP1B1 ADGRD1 PLA2G4A PBX4 PGCKA1 CHGA SHANK1 ADRA2C KRT73 SLC3A2 ALDH4A1 KRT2 MYO18B MCCC2 ZBTB43 SEC61A2 ZNF385A CERS3 ZBTB7C TIMCC IFITM10 LPAR1 RRP12 ZNF350 NR2C1 TBX1 CLSTN1 VEGFA PDHB ADAP2 ABCF2 DHFR2 SOX1 TAB1 KIAA2013 FBXO32 NEK6 WASF2 SLC19A3 JADE2 IL16 DDR1 RNLS CTSH LSM3 RANBP2 LBR GRHPR SERPINA1 EVPL CPXCR1 MAG QSOX2 FABP3 NPY4R ZDHHC18 LIN52 SUSD3 DBNDD1 MRPL45 TXN2 ABLIM1 GBA2 SCHIP1 ABCA4 GAA RHO ANO1 CWH43 CFAP20DC ZFAT SLC6A6 SPAST PFKP MANEAL INSC TXNDC2 CGREF1 PAPSS2 KCNA3 MYZAP TMEM25 PTPRQ CD82 ST8SIA6 AGRN HEBP2 CLN8 FUNDC1 OCM BRIP1 P2RX4 KCNV1 GCK CHAC1 TMPRSS13 FGF1 VWDE LAMP2 PDE4C C1QA ZNF267 INO80C CLDN25 GPR26 CABP5 FAM181B MKI67 LIPA MAP1B TRMT10B DIP2C WBP1L S100A9 UNC13B HMG20A TIMM13 LASP1 ULK4 RNF152 MCM3 DYM LDLRAD4 PAK4 KRT37 SIAH2 TGM2 GREB1L TNNT2 TEX44 INSYN1 HSBP1 DCBLD1 CBLN1 B3GALT5 DNMT3A KCNH1 TKT SYCE2 SLC25A42 KAZN PAQR9 SFMBT2 PDLIM4 SNX10 FAAH CARS1 PDGFB KCNK17 ABHD12B INHBA SAMD5 HDHD3 CAPN2 PRELID2 LRRC31 PEDS1 WNT4 TRIM16 ZNF644 DHRS2 FAM174B PPP1R15B CD44 SLC35D4 FHL2 OLR1 FGD1 CD320 AP2S1 ATP8B2 PHF21B GLOD5 PLXNA4 CCDC33 PRSS33 ARF1 CFLAR F2RL3 TSPAN14 ZC3H7A ZNF587B XAGE3 ZFP36L1 NFASC PSRC1 RREB1 ALOXE3 VDAC1 NHSL1 SRSF10 MRPS10 PGAP2 MAFB MLN ADRB3 CELSR2 PAPPA SLC22A5 DUSP14 SPAG4 EVA1B ARHGEF37 LIMK1 CLEC2L ARHGAP8 RUNX3 NANOS1 LUC7L ALPI N4BP3 PLEKHF2 KLF15 PTGDS DNAAF5 ARL15 PTTG1IP PPFIA4 GPC6 HBA2 SORCS2 ADRB1 COTL1 GNB1 MTERF1 NHERF1 LSM2 MYL10 RASSF3 ACO1 CHST8 AASDHPPT UPB1 CD55 KPRP MICAL2 WT1 BSG S1PR5 CSNK2A3 TCERG1L LILRB5 IL9R ADARB2 METAP1D GIP ZBTB46 CIMIP1 SPON1 TACR2 GLI2 WDR11 WEE1 NDRG4 IRF2BPL CFAP95 CANT1 SMIM24 PLPP7 CRIM1 IRF2BP2 SNX30 RBBP8 DSP GUSB BABAM1 TMEM92 DMBX1 INHBB ZNF395 DDX18 RALGAPA2 SNX24 THSD4 ZHX2 HCK RAB11FIP3 NOTCH2 HELT IGF1R MSI1 ARHGAP10 APBB2 ASAP3 CBS NPEPPS ANXA9 PNRC2 HTR1D SHOC2 FIGNL2 FGFBP2 DISP3 C2CD4A SCNN1A SYNGR1 ADCY9 PLIN4 C1orf122 FSTL4 ARHGEF10L SMAD7 SULF2 NCKAP5L THSD7B MAP6D1 OR2Z1 LARGE1 SH2D2A FGD5 TRIM55 LYRM9 KIF4B EDF1 SDC3 SCTR FAM107B YTHDF1 WWOX MYEOV MINDY1 ARAP3 FOS SIRT6 PPIF MT4 PUM2 IL24 PEF1 FAM120A TMEM222 PRSS3 SULT1A2 ANGPTL2 ZNF443 P2RY2 TFCP2L1 AHR CSMD1 SLC24A3 EPS15L1 PITX1 SPINK4 SSBP4 NKX2-2 CACNG2 SSUH2 CYRIA ODC1 HSD17B7 TCF7L1 TMEM63C DTNB MPO SMARCE1 BAHCC1 TMED10 TEAD3 AP3D1 C16orf86 PABIR2 GADD45A SLC41A3 TBL1XR1 SLC45A1 ERRFI1 CHN1 TRPS1 FGF18 EPHX1 GATA4 MFSD2A TEX101 PSG9 RAB15 FBLN5 ADAM33 SP2 ERG UNC93B1 PMVK ALX4 CITED4 CDH8 SLC34A2 TMEM186 VWC2 ARID3B ARFGEF1 SLIT3 IL19 PCGF5 CELSR1 CCDC40 ARHGEF16 EVA1C TMEM215 WWC1 EPAS1 SELENON TNFSF8 INSIG1 C19orf33 BICRA SPRY4 GRIP2 CRAMP1 GAP43 GPT2 TRABD2B FRMPD2 HS1BP3 SLC25A1 JAKMIP1 PLAAT3 PTPN20 SPATA12 GPRIN2 FOXE3 ZNF648 CAMTA1 ATP13A2 SORL1 BAG3 IER5L NTAQ1 ECRG4 FLT1 NCOA1 TMPRSS2 OTOP1 TMC3 MRFAP1 PLXNA1 PIM3 KCNU1 RFT1 XTBD1 RAD23B CDRT15L2 C1orf216 TIPIN CREBBP ACTR2 ICOSLG PRR35 DIP2B MICOS10-NBL1 SLC45A4 MDGA1 THAP3 CABIN1 FLI1 SCARB1 HERC6 BDKRB2 SIAH1 ACTN1 NAP1L4 PLCE1 CACNA1I EIF4E ASH2L LIMCH1 MYO9B TJAP1 IQSEC2 CHD9 BOD1 ZNF746 SH3BP5L SKA1 VTCN1 PITPNC1 XBP1 ZSCAN1 TAFA5 RAB18 RGS18 PKNOX2 NMRK2 C1GALT1C1 C4orf51 TRIM43B MB ZNF283 TIMP2 SLC30A1 BLTP2 MAX DNAH8 CLMN KIF13B AQP5 BRSK2 GOLGA7B CSAD PACS2 MRPS18A PNPLA3 CFAP141 USP6NL SKIL AKAP6 BLVRA DUSP5 CDKN3 TMEM121B MYB CEBPG EEF2K DEPTOR TYRP1 SPSB1 PGR C1QL2 HIVEP3 UBQLN4 SLC2A10 PDLIM3 HERC5 KCNF1 RND3 ADRA2A PADI4 RNASET2 AHSG IL4R PRR5-ARHGAP8 SH3RF2 ZNF217 JHY MPHOSPH8 VWC2L SRPRB SCG5 MS4A6E SLF2 VASH1 DNAJB12 RHOB PDHX RBM19 GRIA3 IGFBP4 IWS1 PSD4 SNTB1 TNP1 FAM90A1 SEMA4D MACF1 JAKMIP3 HERC1 COL18A1 SNAPC3 CLDN14 SERPINH1 LAPTM4B UBASH3B PRDM6 GNA12 RTP1 OR1M1 DOCK1 ZNF282 GTPBP3 LIMK2 DERL1 CUX1 LIX1 SUOX SFXN5 PRSS56 NUDT18 CARMIL3 SEC14L6 KCP PLEKHH1 SLC1A5 NFIC FOSB ARL14EP NUAK2 TMEM63B UNC5CL HID1 B3GNT3 CCNP SLC4A1 KLF6 PXDC1 RCAN1 FRS2 TNS4 ETV7 SACK1E CNTROB EDN1 HHAT TAF1B JUNB RLF NCMAP UQCR10 GUCA2B CXorf38 SPTBN5 KCNH8 ZMIZ1 AHCY APP NTM ASCL1 CMTM7 FAM9C MYOG DOCK9 TMEM154 SPINT2 LRATD1 SLC25A15 MTHFR PLCD3 GAD2 KLF10 PLET1 SLC28A1 TRA2B MPPED1 A2ML1 PLXND1 PPM1L ZNF552 N4BP2L2 CBX7 RASGRP1 SDC1 MUC5B PALLD PALM2AKAP2 POP1 RPL22L1 CCNY MYLK ACER3 KCTD6 FYCO1 NYAP2 CFAP74 LY9 PLPP3 POFUT3 SPRY2 ACCSL SCGB1A1 ATOH7 NOCT CYFIP1 PCSK7 GADD45GIP1 PPP1R3C NUMA1 ADPRHL1 ACOT4 IKBKG LRIG1 PCP4 MAPK13 ARFGEF2 TMEM268 SPRY3 KDM2A THOC3 CMTM6 PPP4R1 SLC17A9 SLC4A8 ZNF710 THBS2 SIK1 COL6A3 TTC39C GPAT4 HHIPL1 IRX4 HILPDA KDM4B SLCO2A1 IRF4 NEB DNAL4 SBK1 SLC45A3 BCR IFT122 ATP1B1 S100G PSMG4 GPR153 TGFA GCLC EZR IER3 RASA3 FOXC1 B4GALNT3 ACSBG2 STK32C GP9 RAB20 CACNA1H FBXO25 MSI2 UBE2J1 LEF1 PLXDC2 CNTN6 SPTLC2 COX7A2L GRIK3 PKP3 RETREG1 ZNF275 GAS7 CEACAM16 ZNG1A CHIT1 IPMK LAPTM5 USP10 FLAD1 OPHN1 PPARGC1B PLXNB1 SEC14L1 RAI1 EPHA6 OR1I1 FRG1 SUN1 LDLRAD3 SNAP29 SMOC2 PGBD5 BMPR1A DPEP3 CCDC12 ZFHX3 IGFBP1 MBP CYLD NEFH ZBTB18 RBM5 HSPG2 MPP3 CRISPLD2 TBC1D14 ANKK1 DHX35 GSG1 SLC12A8 TEDDM1 PRKCE AGXT KRT13 H1-0 DGLUCY ZNF23 DYSF GJB3 FOXN1 MDM4 SIGLEC15 MEGF10 ADAMTSL5 WHRN TTC34 C14orf132 FGR MKNK2 MUC13 SELENOH ZNF513 NOD2 GNA14 ATXN7L3 SH2D4B NPAS1 CARD11 SUGP2 FBXO38 ZDHHC11 IL10RA B3GNT6 FLT4 SPAG17 PEX14 TUG1 KLHL25 THNSL2 MRM1 TLN2 SHC3 TNS3 KCNAB2 DYNC2LI1 MAP3K9 ATCAY FST ANKFN1 TSPAN15 TSC22D1 FOXO3 PARD6B LHFPL6 KLF16 UBL4B ARHGAP27 MCF2L FAM133B F11R NR4A3 SHISA5 E2F2 PRKAB1 FCHO1 S100A6 SLC2A1 NINL C4orf33 NLGN1 SV2B RGPD6 DCAKD HAND1 ULK3 THBS1 ROBO2 KLHL8 ZBTB21 HSPB8 NR2F6 AMOTL1 RFX3 CPNE5 FOXL1 NRIP1 SGK3 SNED1 NECTIN4 MTM1 TSPAN2 LHFPL7 IRF3 DONSON SCOC LGR6 ZPLD1 GPR37L1 ZFAND4 TLE3 ANKFY1 DMPK INPP4B PGAP3 ACTN4 ACTL8 SHFL SREBF1 CCND1 GTF2IRD1 SRRM3 C8orf34 FGD3 RCC2 VPS13C BRF2 SMIM26 KCTD3 ADRA1B NFKB2 THOC5 PDE9A CACNG4 CPNE2 ATP1A1 FBXW8 ACSF3 CTAG2 IER5 SIPA1L1 CYP2A7 SOX5 S1PR3 TRIP13 LIF RHOH FOSL2 SMOX STKLD1 DRD4 MED9 B3GALNT1 BACH1 USP17L24 CAPN12 SLC36A1 KCNS3 MGAT3 GRAMD1A CAMK2A TRPC3

Column: ff6adb836d44e655343de1c73869e007_Tabe_S6_ER-PR_ChIP_PRandPR-_ERPR-Complexes_AllAnnotated.xlsx-ER_R5020-only-ENSEMBL
Caption: http://advances.sciencemag.org/cgi/content/full/2/6/e1501924/DC1
Genes (2198): CSPP1 TESMIN ENSA GNMT DCLK3 ZNF92 IFRD1 CDON FBXL20 GPER1 SPSB1 PSMD14 NPIPB4 MRNIP SLC17A8 FBXL6 CUEDC2 PDHX XIRP1 CAMK2G SBK1 SS18L1 PITRM1 TRIM61 PHF14 APLP2 FOXD4L5 CROCC RIPK1 GCK KDM2B MOGAT2 PDPK1 PRRG4 GAB2 DGKG SNPH ZNF680 SIPA1 FBXL2 CUL5 COTL1 SLC38A4 FRG1 AMOTL1 SRMS CIITA PACSIN1 CNOT6 NCS1 UNC5D UPK3B OR10G7 PKNOX2 ADARB1 ZNF23 NCOA3 SPTBN5 UTP23 CNTN5 HRH3 BLTP3B MELK TTC39A ACSL3 CATSPERB SLC35F2 C8orf82 TIRAP BCAS4 PEDS1 RPL35A GEMIN8 PIK3CA PIGZ LINGO1 TENM4 SHB HEXB RNF168 CYC1 FAM13C PIWIL1 CTDSPL DVL3 UBXN1 SHQ1 KLHL38 R3HCC1L GPR12 ARHGAP32 ARHGAP19 THNSL2 TALDO1 NUDT12 ZNF34 FSCN2 SIRT6 PRDM9 NBAS UTP3 IQSEC1 ACAD8 EXT1 TOB2 MELTF C18orf54 FGFR1 CRCP LMF1 TRIM64B PGM2L1 MAFA TOP6BL DPY19L1 KLF13 SFSWAP SACK1A RIPOR3 ECHDC3 TGFB3 INCENP RBM38 SAMHD1 PDCD6 SHLD1 CHRDL2 SEPHS2 GRB7 TPO HTR3D OXTR CACNA1B BUD13 CPVL ZNF891 THEM6 KLF6 PCNX1 LRRC37A3 PTK7 POLD4 RHD MAP1B PEX5L FOLR1 PAFAH1B2 PTDSS1 PDCL2 TMEM71 SIX1 HYDIN TTLL9 HERC4 C5orf15 PIGG ATAD2 SLC16A1 MAGEB16 PLAAT4 LDLRAD3 TXNRD3 RFX3 DIP2B CFAP68 ARHGAP39 LHFPL5 EIF3CL KLHL6 CPSF1 GAB4 EI24 PCGF5 ADSS1 KLHL20 ROR2 COQ5 RBM25 ATP6V0A2 C11orf24 NOL4L APBB2 SLC41A1 DYNC2LI1 PIK3R1 PCOLCE2 SMCO1 THG1L SOCS4 ATP6V1G1 EPHB3 EPPK1 NRARP DNAJC5B CCDC178 CALML3 WWC1 BDH1 ADD1 AHCY TRIB2 TENM2 TOP1MT CD83 ABHD14B PXDNL RPAP1 AR CLDN11 PPP4C ARIH1 PCDHB13 SNAPC5 ANKRD11 LRRC27 ABCC1 GABPB1 RHOD CCND1 TMC7 MYCBP2 SPATA2 SEC62 TBCEL UGT2B4 MRPS14 ODF1 FBXW4 ZNF276 PDIA4 SEC14L1 MAX COL9A3 COMMD7 LPXN SLC6A6 ATP9B TSEN2 BMP7 NDRG1 CBFA2T3 TBC1D12 FAM107B DCDC2 BPNT1 FGFRL1 USP17L20 PHC3 SMARCA4 KLC1 ZFYVE1 TRIM55 SENP6 ASB13 PRICKLE1 RIN3 FAM110B ZMAT4 SFMBT2 TRIM49B LRRIQ4 CRIP2 MIMS2 GALNT9 PLEK2 DPP10 RPN2 RPL6 MRFAP1L1 TP53TG3B MAGEF1 DIP2C SYPL1 CDRT15 NOC3L CLEC9A ATP6V1C1 RPL22L1 HSPA8 CAPSL SPTLC2 YAF2 ZNF696 USP18 PIK3AP1 TMC8 EPCAM WNT11 EIF2A SELENOS CXCR5 NUP42 TBC1D9B CLMN VCPIP1 EGFR HYCC1 CLTB SNRNP35 POMT2 GPN3 KMT5B YY1 SLTM RSF1 FMN1 RGS3 RARG PPME1 CLCN7 MDGA1 ZNF629 PAPSS2 DISP3 TDRD9 TRO GNA12 EPB41L1 ZNF598 LARGE2 ACTR3C SLC45A4 LCMT1 RNF208 MTSS1 TIPE1 FGF18 MAP3K1 BANP KPNA1 MED20 PIM3 FAM9C ESRRG TRAPPC2L TPCN1 CSNK2A3 TMEM216 FBXL18 FNDC9 ZFAND2A PPP3CB POU6F2 MPP3 MDK MSRB1 HAPSTR1 RUMY4 SLCO4A1 SLC15A3 SLC13A3 CFAP47 ASAP1 EFR3A TFCP2 TAF3 RDH5 RAP2B FSCN1 SOX11 VAC14 LIFR ZFAND4 ZNF234 ERH MRPS28 SALL4 OASL MAP6D1 FOXN3 HINT1 KRT15 ARL15 SRPRA MBNL3 SSR2 SCFD1 BDNF PRKDC NOC4L PDE9A TMEM38B TMEM50A ANAPC15 UQCC1 MUC20 SLC51A POLR3G NFATC2 PPP2R2C EMC8 NXPE2 COX6A1 FIMP1 VSTM2L HTR3C CPEB4 CNOT3 TRAF1 DENND3 HMHB1 NIBAN2 CEP19 GPAT4 BCAT2 VEGFA SEPTIN9 RABGEF1 ZNF721 COX4I2 PHACTR3 KCNF1 TRIM8 SLC35C1 VRK1 BNIP1 SLU7 CEACAM1 GTF3C5 C11orf71 FLNB MASP1 UBXN7 IL1RAP KREMEN1 OGDHL C1orf115 TSPAN11 KRT40 CCDC15 ARHGEF2 CLDN14 SEL1L SLC2A10 PCDH1 TAMM41 FAM209B BFSP1 FRS2 CITED4 BRIP1 MTURN TRIM48 ADGRD1 SLC25A47 DLG5 ALDH3B1 FGF9 FER1L6 UBQLN4 C14orf132 ANKRD13A USP17L11 PREX2 RNH1 C3orf70 VPS13B SAXO4 POLR3B SLC8A3 ANXA2 SPATA33 GPM6A ATP11B KAT6B KPRP ARMC12 OR9K2 YTHDF3 ZBTB38 EPN2 MIOS HES1 MTRR ATG101 AP2A2 GATAD2A FBLN2 LRRC1 MPG ERAL1 WDR55 KLHL24 SEC22B KCNB2 SLC30A5 ADRB3 INSM1 SCAND1 STAT3 PFDN1 ERCC1 CAMK2N2 EXOSC4 NENF KCNG1 ELMO3 HDAC11 NUP210 TECTA DLG1 SSC4D KCMF1 MARCHF8 REEP5 SHKBP1 PHF20 BCL2L1 BMP2 PRIM2 C9orf43 NKD2 VWA5A SKIDA1 RBP1 USP48 NUDT3 ARFGEF2 TTC7B CAVIN1 CSNK1G1 GRAPL ZPLD1 STT3A OR11H12 ST6GAL1 GET4 ITPK1 BMS1 KPNA4 PCIF1 COMMD5 AVPI1 FOS NCBP2AS2 MAPK15 ADAM9 GRAMD1B LRMDA MANEA NOVA1 TNIK ARHGEF17 RPTOR SLA EPHA3 SPATA20 DAB2IP ICOSLG RAD51B USP7 CEP76 PLEKHG3 MKRN2 DERL1 YBEY RAD9A NUTM2A CARD14 RAB11FIP1 TMPRSS13 CENATAC MSI2 FMNL2 SUPT3H DACT1 PREX1 TM7SF2 CHIT1 SERPINB6 DORIP1 MLLT10 CEMIP2 SSRP1 ZBTB44 MSX2 PKNOX1 DHTKD1 WDR53 MIEF2 AHNAK SETD1A YTHDF2 SAMD7 MAP2K1 EPS15 PAM16 SMIM15 ARHGAP22 TMEM268 LEO1 PDE2A CFAP126 EHMT1 PSMD2 IRX4 PTPN23 TMCO1 TTC9 NDE1 ZNF707 ZNF83 OSBP ADAMTSL4 GPHN CHKA SLC38A2 TNFSF10 MAP3K13 ADAMTS8 PPP1R16A ANKRD30BL IL31RA LRRC31 HUNK GPR142 KIAA0513 SLC24A4 EFHD1 SH2D4B KIF18B EIF2B5 DENND5B ZWINT CLEC16A GABARAPL1 SPIRE2 KRT37 ARL4D ANKRD40CL HELZ2 CDK5RAP1 STAM SNAI1 TCIM PXN YWHAG NEU3 PLS3 IRF1 ZFP90 ZNF385A TBK1 PDK4 GSS GNAS SNTB1 YAP1 DGKZ THSD7A S100A10 ZNF107 TPCN2 CTDP1 PRR15 ATP5F1D TMEM135 CLDN4 PPP2CA TRIB1 TMEM45B OGDH PLAAT5 ADIPOQ SMIM26 FOXA2 ATP2A2 UNCX RRP12 ZDHHC16 RHCG NUDT4 TCHP ADCK2 NNMT HSPA1B MTA1 UVRAG SPRY3 ZFP36L1 TUBB CALN1 LY6H PCNA PYGO1 PLD1 OSTN GRB10 RSAD1 PTP4A3 ZIC3 KLF15 TFAP2C BACH1 NIM1K TPRA1 ITGB8 HSD17B12 STMN3 FAM111B DAGLA KCNG4 SYNM KANSL1 SNX22 CHRM2 TRAPPC9 CTAGE1 WNT7A TYW2 TPX2 SPRED2 EP400 IQGAP2 HTT ZNF618 VSIG10 GPR160 GABRG2 MPEG1 DLX3 CRPPA TBC1D16 TAOK1 IL3RA TAF4B NHERF1 CKB ERCC5 PRKCI CAMK2B OXSR1 BCL6 USP6NL ALLC MARS1 PLET1 DYNC2H1 ZDHHC22 PLA2G4A UBALD1 LITAF TMEM72 HLA-G NINJ2 ASPHD1 CPA6 FGF12 RNF139 VIPR2 KBTBD4 PFKP AURKAIP1 KHDRBS1 NCEH1 ABTB2 KIF5C IBTK CD180 FXYD2 WDR73 CTCFL FBLN1 NBPF1 ZDHHC19 TOMM7 UNC93B1 VXN APBA2 CHEK1 CASC3 VGLL4 NRBP2 TAFA2 PLA2G10 FOXF1 NES PYDC2 NPRL3 IQSEC3 GSTZ1 DTX2 EXPH5 TRPM2 VPS37C SC5D ABCC5 MYO10 CCNO LY96 CNP BIRC5 HSPB1 FNTA CDYL TTC17 RMDN3 SBNO2 INSYN1 CCDC59 PPP2R3A FAM180B REEP3 ATP5MJ TRPS1 LGI1 STK40 EYA2 GARS1 IGF2BP2 BMP8B SMC4 ETV5 DDB1 PPP1CA ZFX MACC1 TRAK1 NECTIN1 ATRN TOP1 TRABD2B NUDT5 CEP170B LRRC15 COL27A1 KLF10 SGK3 CHODL ABCB1 MYOM2 GALNT10 ULK4 MATR3 ZFAT ADAP1 PLAAT1 ALDH3A1 KRT78 ZXDA PPWD1 MBLAC2 DDHD1 PRDX5 ERI3 GJD4 GRHL2 TPM3 RGS20 GOLT1A CREG1 C16orf95 ANK1 ERLN PILRB TLE3 PTK2 CATSPERG ELFN1 ASPRV1 ISCU NRIP1 AKAP1 DSP TMEM120B FAM133B GTF2IRD1 CD99L2 HEY1 HS6ST1 KAZN KGD4 SRRM3 GLB1L3 AGBL2 IRF8 ANKRD30A RIMBP3C DCP1B TMEM116 ST6GALNAC1 COX7C GPR151 C14orf180 KRTAP21-2 S100P WDR81 RNF213 SRP54 TPPP FOXN1 MARCHF6 ERCC6 PCCB CLIP1 USP2 LRFN5 PGLS NRN1 PLA2G1B HECTD1 NFRKB THBS3 UBE2J2 TMEM44 PSMD5 VIPR1 MLF1 STIP1 ARHGEF35 NPEPPS RHOB SSX1 IER5 SRXN1 TMEM40 CNGB3 AOPEP IGFBP3 RSPH10B VPS11 EIPR1 CHRD SCYL3 GRIK4 COBL ADAMTS15 SLC44A2 KCNH8 CALML5 MAPK8 OR2AT4 ZDHHC23 EIF3H RPRD1B GRM4 IL4R OPA1 KAT6A IER5L PPIAL4E GLUL NTAQ1 FGD5 ZNF16 CPT1A PRPF18 ZFHX3 RND1 FXR1 IPO9 EMC2 POGK GOLGA6B MARK2 MMRN2 ZBTB43 RBMS2 ACAP2 PAK2 DYNC1I2 INHBA CIBAR2 PRXL2A SLC41A3 MYLK4 NFE2L1 BRAP KIF20A DERA E4F1 CXXC5 VKORC1L1 NAA40 CSNK1A1 TMEM94 SETX CTTN P4HA2 SYNPO LCOR HSD17B6 MPZL2 KIF11 CCND3 PPFIA2 RFC4 ARHGEF37 PPIA EMP2 LRCH3 ZFP64 LRRTM4 NAA11 SACK1D ACOT6 STON2 NAALADL2 PTPN9 KCTD14 C11orf86 OTUD7A ZNF710 INTS1 DAND5 PPM1H HDAC7 KIAA0232 ADCY1 ARL6IP4 PSPC1 BCL11B FCGR1A TRMT61A JAG2 PAX6 CNTN1 CGREF1 NCOA6 PPIP5K2 PDE6A GPBP1 LTBP3 EGLN3 CLN3 SHOX IGF1R SLC4A9 MUC4 YTHDF1 MAPK7 ID4 DMRT1 NCAM1 ATP13A3 P4HA3 CLDN25 PGS1 CSF1R RAF1 SPEF2 TOMM20L NPLOC4 ATP13A5 ZNF860 VSTM4 SECTM1 MRPL13 COMMD9 MCHR1 SLC39A1 NBR1 DNAJC14 GFPT2 MRFAP1 DLX4 NCOR2 TBX10 POLN KCTD20 ZNF516 MYT1 AGR3 BAZ2A TCTN1 HTR3B NOL11 SIK1 PTGER2 ACOT2 RSPH1 MS4A15 METTL9 SDC2 ST3GAL4 NUMB FITM2 B3GNT5 MAFB SENP5 EIF3M ADK TMEM212 SLC38A8 KIF26A AAAS SYK ZBTB3 GRK2 EVPLL SAMD4A MORN3 ZMAT3 RBSN ANKRD46 MAD1L1 SOX13 BMPR1A SPDL1 ASTN2 SRPK2 C9orf152 SCD SHANK2 SLCO1B3 CLEC18C ZDHHC11 CSE1L PARD6B EMC10 SFXN4 UCP3 CELF1 ANKRD33 IRX2 DCAF8 TBC1D4 VPS13C CHFR RB1CC1 MCM3 ANO1 ZNG1A PIEZO1 GADD45B EHBP1L1 IRF4 KRT8 ANKHD1 TMEM63C CSTPP1 PADI4 FOXS1 NT5DC3 CTSL LRP12 ADRA2C CMIP PHTF2 GSC OSBPL8 IFT52 TSPAN17 COX8A MROH5 SOS1 AHRR NDUFAB1 VDAC1 ACSS1 RCOR1 KICS2 TRA2A PDPR TRIP13 HCN3 PLAU ASMTL ABLIM3 ZMIZ1 DLGAP4 C1orf21 NOPCHAP1 TGIF1 ADGB STK31 CWH43 ABCA13 TMEM61 TGIF2LX CD59 PCMTD1 PRLR PPP1R37 MYEOV ADAD2 PSMD11 COL22A1 CDC45 CAMK2A RBPJ FEM1B WDR45B ADGRF3 SERPINA10 ACTL6A PYCR1 SSBP2 SRSF1 COPS7A ZNF623 IGSF9B FAM131A CLK3 RHPN1 NCALD VILL SRGAP3 SRRM2 LRP1 SLC6A19 BLNK ATP6V1H CLEC18B PTTG1IP ZMYND8 UAP1 SPATA16 STK3 WAPL PXDC1 SUMO2 EIF3J FBXW2 PLCE1 COL23A1 SPAG16 NEK2 GINS2 U2AF1L4 TMEM121 RAB28 KCNMA1 AK7 HS3ST5 EML1 TCF7L2 LAMP3 FANK1 SLC7A8 CD82 LRRK1 GASK1A PSMA6 TMEM41A HTR3E CIART CDNF RNF114 SUN1 PLEC SLC48A1 ANP32A PCDHB7 KLHDC4 ROBO3 B3GAT1 CFAP418 GP5 KIF16B MTCL2 SNORC DAPK2 CAPN2 SOX14 MRGPRF KDM2A EDEM1 NTN5 STXBP6 PRKCZ PSMB2 CD6 MSI1 FOXC1 ASB8 TAOK2 TLL2 CDKL1 RRAS2 FAXDC2 FAM153A SP7 DHX34 GDPD5 PDE5A UBR5 CFAP298 CLK4 CD5 SOX4 MAFK TIAM1 ALX4 MBTPS1 MAP4K4 SMOC1 PCDHGA3 PTPN1 LDB1 RASA3 CD44 OR8B12 CHRNA9 SLC32A1 RNF214 IKBIP TRIO ZMYM2 HIPK3 EFCAB11 DEPDC1B MYOF SIPA1L1 KCNQ2 ATMIN TUBA1C UPP1 HSPB3 NDUFV3 CDCA7L GPR20 NOS1 SPATA19 CNNM3 AZIN1 KCNK9 TMEM109 KCNE3 CARTPT RCL1 RHOF ST14 KATNIP ZFYVE21 CDC123 HNRNPH3 CPQ KRR1 VSTM2A RBM5 YLPM1 GBE1 ACAD9 SOX17 EHHADH ARSA TBC1D31 NECTIN3 NKX2-3 SULF2 SMUG1 PARL KDM4B PPP2R5C TNRC18 PARD6G NLGN1 NIPSNAP2 USP13 VARS1 GOLGA6A PRDM14 DGCR6 ZBTB35 TNIP1 RHOBTB1 ATP9A TESC PPP1R14B ARHGAP42 CXCL12 AP1M1 FLI1 GTSF1L ZNF74 VIRMA PPP1R15B SKIL CNTN4 SIK3 FKBP5 ZDHHC17 CCAR1 TXNRD1 RPS3 HHAT MRPS10 CACNA2D4 ZMAT2 KCNJ5 TMEM126A CTNND2 ITCH TMOD3 NUP160 CCDC85C PPP2R5E TFRC SLC68A1 RASGEF1A NKX6-3 RUMY2 VWA5B2 DNAJC12 ACACB LARP4B FBXO45 SYT8 MS4A8 SORL1 B4GALNT3 FOXRED1 CPN2 CAMK1D IZUMO1R AKNA ATP5F1B FAM43A MECOM HCK PMF1-BGLAP RNF169 LARP1 KIF26B PMEPA1 NRROS FAH CPLX2 KCNJ1 SLC27A4 DUSP22 EVL NOCT CPM MGLL ZNF639 KHDRBS2 SNX19 SPATC1L MCC ATF6B ZNF410 SSUH2 PHACTR1 CRTAM KAT5 NCOA2 IL18 TMEM126B CHRM1 CCDC127 RPUSD4 P2RX4 TGM5 SLC2A13 CEP192 KIAA0930 SLC1A2 PICALM ZFAND3 PRDM7 SLC37A4 GPATCH2 NDST1 MYH14 TBL2 PTPRJ SLC23A2 ASMT RTP1 MADD BMPER HMG20A HERC1 POMZP3 CHD1L ZNF91 ATL3 LMLN VOPP1 TSKU TGFB1I1 SLC6A3 ZNF460 CLPTM1L AGAP5 PTPRK VSX2 RPS6KA4 RBM12 LIPH ATG4C PACS1 SPANXN1 ACTN1 NCKAP5L SEMA3E ZSCAN5A CHRFAM7A TARS3 NFYB PGAM1 ELOC ANO3 KTN1 ZNF562 CCDC125 RGS18 LRRC41 PPP1R15A NCBP2 SCN4B RP1 DDX17 PDP1 THBS1 RREB1 CRY2 ST8SIA4 ADPRHL1 PABPC1L SPIN4 NIPAL4 UBE2V1 FMO5 MLXIP LSAMP C17orf67 SLC7A14 HDAC9 TG BRF2 SIDT2 MDM2 WDR19 DMXL2 FHOD1 USP28 CCDC179 PRR20D DRC9 ACOT1 PPDPF PYM1 FCHSD2 HNF4G RICTOR YKT6 ZNF281 MARK1 AXIN1 LPP C1QTNF4 MMP24 TMEM229B GNPDA1 LSG1 C2CD2 TBPL2 CNOT1 EEA1 ARHGAP1 DEPDC4 PRDM10 SLC35H1 TNFSF8 CCDC88C PAWR ATXN2 UBIAD1 KARS1 RTP5 DNAJB13 PIGX C1QTNF3 TAX1BP1 NUDT14 ADA ECE2 CREB3L1 PXMP4 TRAP1 MCF2L2 TSPAN14 USP17L19 PHF19 BDKRB2 PACSIN3 JAM3 KDELR2 PUF60 NTM ABHD2 TAOK3 KCNH1 NCAPD3 BCL9L MMEL1 TEX22 DYNC2I1 OR4C46 MNS1 FOXO3 ERICH5 WDR72 IL13RA2 BIRC3 PPIF ACHE SENP2 WHRN MED13 ADRM1 XRCC2 FOXL1 EIF2S2 BEGAIN SPG7 CSTF2T CNOT12 CCR4 ABT1 DHX35 CSMD3 FRMD4A SNX31 C9orf153 PCCA NPY4R FOXL2 IRX3 CCSER2 FAM20C CARD11 RFX5 ARHGAP26 KLRK1 ALG1 EIF2AK1 ARSB PAN2 PCDHB8 GPR37L1 ADAM32 LCN15 EDN3 TTC1 PNPO OR4A5 PBX1 ALG10B C3orf38 VPS8 FBLN5 TNS3 P2RY6 MAP2K7 TSFM EPHA6 CYB5D2 RUBCN EIF5A2 FLYWCH1 FANCA SDF2 SREK1 GRIK3 STAG1 IFIT3 ZNF595 KCNIP1 MATN4 UBE2E1 CCT6B RUNX1 DTNBP1 C1QL4 DCAF15 HEATR5B FJX1 GATA3 MLXIPL LRRC74A CLXN SFXN1 SLC36A1 DSCAML1 BRF1 PRDX6 SLC29A2 GAS2 INHBC FOXA1 MGAT1 KRTCAP2 SERF1A PABPC1 APCDD1L FRA10AC1 SMIM19 FBXO32 GREB1 OPCML DNAJC5 MTHFD1 PAX2 CDC27 MEFV ISCA2 EXOC4 MLKL LRP5 OTOGL KMT2C YEATS2 NUMA1 PPIH COL18A1 GOLGA2 FAT2 BBS10 PDP2 DCAF12L1 ZBTB7B NFKBIZ KLHL36 TMEM60 PLCH1 ZBTB42 FAM219B ZNF517 EHF GHSR KAZALD1 ZFP37 IRF2BPL PPTC7 ZBP1 MESD SLC45A1 RNF10 CDKN3 JHY DUOX1 LHX5 CLCC1 KIFC1 LRIG3 ZNF354C PLK2 GK AP3M2 KIF4B HDHD3 LSM3 DRC12 POLDIP3 SUSD4 ZNF875 DIRAS2 ATP13A4 NET1 C6orf62 SLC39A4 RILPL1 CAMSAP3 ALDH3B2 KAT8 STOM CYFIP2 GSDMC NTSR1 EBF1 C16orf96 PPP1R2B INO80D CCDC90B STYXL1 TRIM32 ZNF839 KIRREL3 PLCG1 ZNF512B ABHD3 MED12L TMEM207 HSP90AA1 CYP11B1 SCAND3 ARF6 ZNF335 RASA4 TSNARE1 RAPGEF3 TSPAN9 ANKRD55 STC2 RPH3AL TPPP3 MYRF DAD1 CNTNAP3 RD3 ING1 MTMR4 DOP1B FYTTD1 TRA2B TBC1D13 WBP1L IVD LRATD2 ZNF347 GAL SATB1 HSD17B3 HBP1 PDE7A PRPF6 MYO7A RGL2 CNNM4 TACC1 ITIH5 LAPTM4B ST3GAL1 ZCRB1 GPRIN2 KLHL35 UBC ASRGL1 OS9 STARD10 RALY STX3 SAMD8 NAV2 TSPYL5 SCARB1 GSE1 TAC4 ZFP41 DUSP10 DIPK2A PLEKHG4B TBL1XR1 CHMP6 ATG16L2 RPS29 LPCAT1 KLHDC1 BARX2 ATAD1 TMEM270 AHNAK2 MSLN HCCS PATE4 TXNDC2 FNDC3B OC90 SMN2 THOC5 WNT9A KRT81 TBC1D8 DCUN1D1 XKR3 CDCP1 DIDO1 PEX14 USO1 SPATC1 TAF2 EXOC6 GPR84 ELN BMP4 KIAA1755 GTF2A1 CTSH ACTRT3 TTLL12 RPH3A PPFIA1 ZBTB47 SEMA3C AGO2 NSD2 PRKCQ LHX4 CCDC57 GPR52 FDXR LY6E FASN FIGN PCDHB6 APOD SOX2 TEAD3 CCM2 CTTNBP2NL ZBTB40 OR2T1 SLC16A12 VPS45 TMEM65 CELF2 F5 PLEKHD1 USP10 TAF1C ZHX3 TIMM8A KCNMB2 CRIM1 UBE2G2 ATP8B3 OGG1 PCBP2 CPLANE1 RLN2 KLHDC10 PTGIS E2F3 DCAF4L2 LRRC42 PHF8 TUBB8 PCYT1A FAM193B NCF1 SYT7 PRSS36 GATAD2B PRKCH SLC37A2 CHLSN MTARC2 ZNF768 PTPRD SPA17 NRXN3 GNB4 ORC4 DHX32 MUC12 FLRT2 MLH3 SPDYE3 LPIN3 ZHX2 CALM1 PLEKHF2 MARF1 SPATA3 XBP1 KCNT2 ZNF469 NRG1 EIF4G1 BICC1 FAM209A TOB1 EML2 ZNF285 ROCK1 MAGEB2 BCL7A MIDEAS SLC36A3 ANXA1 TMEM250 ZNF703 CLMB MMP8 KRT7 PURB AUTS2 PLAG1 ZFYVE26 ATM TULP1 GDPD1 ANAPC7 RIMS4 PTGR2 CDC42BPG GSDME SDK2 NPHS1 EED CCNK LCN12 CLMP NAT10 LHPP SPTB RPS15A PAMR1 PLAAT2 MGAT3 PIK3CB UBASH3B NCK1 RPS14 ELOVL5 AVPR1A ARC PTER LRRC26 ZNF217 CHRNA4 KCTD21 DDN ADGRB1 LRRC14 ADCYAP1R1 TP53I11 CYP11B2 ARHGEF26 TCF25 ASIC1 SLC47A1 CYTH3 PFKFB3 TP53TG3D OCLN ZMYND11 TMPRSS15 MCCC1 ZNF251 OR2AE1 ARRDC1 MARK3 MAPRE1 MMD2 AMOTL2 SPOP DYNLT2B AP2M1 SNTA1 VPS25 PRR15L SLC38A10 MUC17 TNNT2 SERPINA9 EDEM2 ELOA2 KCNJ11 NFKB2 DIAPH1 DRGX GRINA WFS1 HNRNPK BACE1 PPP1R2 UNKL PDE4DIP HCN1 IQCE SLC7A5 GPR153 CLIP2 OPRK1 DAGLB HNRNPF DTD1 ADAM11 KCNJ12 FETUB KCNK2 CHRNB1 RNF144B MYL9 BSX ALG10 ZNF716 CCDC166 SMAGP RPL39L HSFY2 CD34 LPA NRG3 NUPR2 MYBL2 PUS1 COLEC10 NOTCH2 ERICH1 PLAT TNK2 MARVELD1 KIF21B EPHA2 NANP VWCE MRPL21 SMG1 ZNF254 PGP FAM110A ZC3H18 ZNF155 EEPD1 PKD1L2 ESCO2 PPP1R9B ANKLE2 BTF3 CCDC88B POC5 FADD PRKAR1B CA13 SYT15 SCART1 SPC25 FADS2 XXYLT1 FAM135B TOX SMIM32 GLI3 F8 MRPS26 CRABP2 GHR MB21D2 LGALS3 CSNK1G3 STK10 ULK2 SPRY4 SELPLG RPS6KA5 CHD7 POM121 EMB ZNF416 PDGFA NFIL3 PRKCE GANAB OPRL1 ALDH18A1 AQP9 MANF MEGF9 HPS1 PAG1 ETS1 DYNC1H1 SIRAL1 FAM204A DCPS SYT12 ITPR2 ADGRA2 SLC12A5 CCNL1 AKAP5 SNRPA FCHSD1 SIN3B RIPOR2 KDM8 POLR3A KCTD2 RAB20 PKHD1 MUS81 TEX44 PPP6R3 GRAP YWHAZ ZDHHC7 TM4SF4 SERPINA6 IL9R UNC79 C1QL1 BLCAP SEMA3D IQANK1 UQCRB WNT8B CD7 PLSCR5 ROBO4 KRT80 HERPUD2 ZDHHC4 CIT SLC16A3 AUH CHRNA6 FAM111A COL14A1 LARS2 TNRC6B ENPP2 GARIN2
